Gene lists read by software from the paper's tables and supplementary files (Rummagene). Names were converted to human gene symbols, whatever the organism studied; row order is not kept.

Genes (26): ANO1, APBB1, ATF7, BMAL1, BUB1, DHX30, GPC6, HMCN2, HTRA1, KCNMB4, KIF5C, LPIN2, MAPKAPK2, MATN2, MROH2B, NALF1, PAK3, PARP1, POLR3B, PSD3, TCF7, THPO, TMED10, TMEM163, UBE3D, XPNPEP1
Column: pgen.1009974.s001.docx-1-Gene
Caption: single nucleotide polymorphisms (SNPs) in 139 caribou individuals (Fig 1 and Fig A in **S1 Text**)  Supporting Methods, Results, Figures and Tables.Fig A. Migratory patterns of caribou sampled in western North America. Fig B. Cross Validation (CV) plot obtained with the Admixture program. Fig C. Manhattan plots of SNPs associated to migratory behavior. Fig D. Differences in minor allele frequencies between caribou genetic clusters. Fig E. Principal component analysis (PCA) plots of caribou individuals based on migration-associated SNPs. Table A. Metrixes of migratory behavior in caribou ecotypes. Table B. SNPs associated to migratory behavior in caribou. Table C. Differentiation of minor allele frequencies (MAF) between caribou genetic clusters (K) detected with the Admixture program. Table D. Dependence of individual caribou classification as migrant upon ancestry, while statistically controlling for ecotype.(DOCX)  Click here for additional data file

Paper: PMC8830729
